Paper: PMC11735407 (part 3 of 6)
Source: Rummagene, which extracts columns of genes from supplementary tables. Genes are given as human symbols even where the study used another organism, and not in the table's order.

Column: 41588_2024_2025_MOESM3_ESM.xlsx-S4-Unnamed_19
Genes (2135): C1GALT1, EIF5A, STAT6, FHL2, POLE4, RBM18, FAM228B, CDT1, CIRBP, TEAD2, MROH1, ISCA1, ADAMTS19, KLF4, AUP1, NPDC1, SLC25A6, AVL9, RNF220, WDR37, EPAS1, ZNF687, ARID2, RILPL1, JAZF1, CD151, SYNRG, GAPDH, LRP10, KHNYN, ZNF394, STK32C, NOL3, ZNF274, DHRS12, MICU3, ATP8B1, ACBD6, HP1BP3, ANKRD52, DRD1, TUBA1A, COX5B, RPL15, NCOA1, ZMYM2, CREB3L4, ARHGEF17, NUDT3, PITX2, NDUFAF8, BRPF3, KLC4, GREB1, TENM3, FASN, EFHC1, ADAMTS3, ARF6, DKK1, ARL4C, CYP27B1, PKP3, POC5, COBLL1, SEPTIN9, DTWD2, SLC26A6, ZBTB26, SVIL, NPEPPS, SBNO2, CD24, IL6, BCAR3, MRPL27, RIN2, GALNT7, RSRC2, MAPKAPK2, KRT8, LAMA2, SERPINB8, RBBP6, NFKB1, PTPN3, EXD2, GBX2, RPS6KB1, FSCN3, COQ7, WDR4, BTG1, FSTL3, SMAD5, ATXN2, INAFM1, WWP1, HNRNPUL2, ANP32A, VPS25, CHTF8, FZD8, SDF2L1, TNRC6B, TJP1, YTHDF2, RAD51C, RGS19, HGS, NRBP1, TMEM17, CCNJ, TSPYL4, DDX11, ZFP90, TRAM1, MTHFD1L, IDUA, PURA, TDRD3, ZNF283, ENO1, SHC2, DDB2, TXNDC5, ASPH, ERF, PPP1R3E, ADRM1, POLDIP3, DBP, ZNF142, CKAP5, PLEKHA2, BPTF, ST3GAL6, SRSF5, MRPL51, XRN2, SYT11, LRBA, USP49, SCD, UBQLN1, MRI1, MNT, CAPN12, WDR1, BAZ1A, H4C5, TCF20, TPM1, OTUD5, XRCC1, USF1, OGG1, PCNA, CTPS1, TRRAP, FHIP2B, CD55, NRM, CLDN4, CDK13, RREB1, ZNF740, CNOT6L, CAAP1, CDIP1, PDGFC, UBE2D3, ITGB1, QRICH1, MDM4, MTMR10, SLC29A2, AQP3, NHSL3, NSD3, ARHGAP35, SRRM2, UBXN6, TPM2, HDGF, EPB41L1, ZNF503, UBA5, COMMD3, CHRNB1, ANKRD18A, TAPBP, MSH3, NEDD4L, SF3B3, ZC3HAV1, AP5S1, CDK9, USP22, ASCC3, HS3ST3A1, SLC25A5, PPT2, STARD3, NPNT, PPP2R2A, STARD10, TENT4B, FRMD5, ENSA, TBL1XR1, HOXD8, ZNF827, MOB1A, ZBTB14, CCDC97, AHNAK, CTDSP1, SUPT4H1, MTIF3, MATCAP1, CHPF, MIB2, PPP1R12C, ZNF316, DCTPP1, CCDC7, DAG1, HLA-E, PPARG, MGAT4B, HPS4, CDKL1, GSN, TSPAN4, EVL, CNOT7, KRT80, ATG9A, NANP, RPUSD1, MRPS12, ARHGAP22, KHDC1, MRPL28, ACAT2, COX17, SRF, ARAP3, RGS20, POC1B, IFT140, DNAJC28, MYL6, TARBP2, FUT8, USE1, TPD52L2, NCOR2, SLC25A10, NFAT5, PCNX2, FOXO1, PPP2R5E, EMP3, YEATS4, ANAPC13, ALG9, THAP8, PANK1, PDE7A, DPP10, GPHN, GLI3, LSP1, PSME1, LONRF1, SLC25A51, MLLT10, HOXC4, STN1, DIS3L, RPS20, RIOX1, KANSL1L, TLE5, ZNF414, SLC7A2, EIF4G2, UQCC2, TSKU, NDUFAF6, SLC12A4, ANAPC15, ARMC10, LATS1, ORMDL1, DOCK5, BORCS7, BCL2L1, VIM, SFMBT1, BAZ2A, PRDX3, SLC43A2, SNUPN, NME2, MT2A, PLEKHA5, PSMA4, P3H1, FBRS, BTBD10, SSU72, BOK, SRBD1, INO80D, MYEOV, TTL, RBBP8, FOXJ2, ASPSCR1, CLDN12, BACC1, WDR13, PTP4A2, FST, RBPMS2, UBE3A, SMC6, MOAP1, PHF23, SRI, ST3GAL1, CENPM, CDC5L, PRKAR1A, USP16, AAK1, LENG1, JOSD1, TBKBP1, DBNDD2, RFNG, PRSS16, MRPS7, ZNF697, NUDT14, WDR48, H4C8, RANGRF, CLSPN, AMPD3, COL4A2, TAF4, PPIA, SEPHS1, DUSP22, GAB1, SOCS2, CYCS, ZFP36L1, ZNF713, ARID1A, EPM2A, PLCG1, PNN, MLLT6, SFT2D3, TRMT112, PPP1R35, DET1, HROB, DOK1, RNF38, RPL7A, ZNF766, MAPK1IP1L, DUSP12, LRRC8A, FNDC10, ZNF33B, RPS2, DCAF5, CLMB, MAFG, SUV39H1, BCL2L11, FBXO7, GTPBP3, P3H2, PRKCE, PHLDB2, TMEM69, MCM4, FOXO3, CDK6, RCN1, THBS1, SREBF1, LZTS2, PRAME, MAPK14, CHD3, UXT, MAP3K2, MPDU1, YAP1, PTS, SERPINH1, ATP5ME, ZHX1, RELA, ZFAND6, ZNF668, ANKMY1, RAB6A, MYADM, CREBL2, PEMT, EPHB4, XIAP, KLF7, PEX14, H4C2, JAK1, MAGIX, PCGF2, HYI, TMC4, TMEM87A, ANKRD12, KLHL17, RAB13, HNRNPAB, DNASE1L1, RFX5, AKIP1, EPC2, MAPK11, FPGS, PQBP1, RNF145, MCTS1, ATP8B2, PITPNM1, POLE3, SGMS1, SMC5, DOCK8, MSRB3, KAT5, SAP130, MORF4L2, GOLIM4, CFL2, CCNO, RPP40, RUFY3, TRPC1, ZNRD2, STX10, SRRT, PRR12, MND1, CSTB, RNF111, CDK17, ZFP62, SERP1, HCFC1R1, ATXN2L, SS18, THUMPD1, ERBB4, TRIP6, MRPL20, ASF1A, UCHL3, SPEG, GNB5, PPP1R15A, USP53, MBOAT7, AURKAIP1, ZBTB6, TARDBP, PA2G4, ACYP2, PPIL2, LTBR, TRIL, INTS10, TUBGCP6, COL6A2, BRD10, SRSF7, SRPRA, SLC44A1, METTL21A, NECAB1, MICU2, E2F2, MYH9, CHPF2, BRD3, SLC41A1, BMP7, ANLN, PDLIM4, CYB561D2, CHCHD1, PHYKPL, CENPU, CCNG2, SENP7, PDCD10, SSH3, SPRY2, NEDD4, SINHCAF, MMP17, ZFPL1, ZFHX4, RNF187, HSPA8, LAT2, DZIP1L, TRIQK, HSP90AB1, NACC2, HOXA11, SDR39U1, CCDC171, FUS, PIM3, RCOR3, TBCB, DYNC1LI2, IRS1, CCND2, C19orf73, GOLGB1, PALLD, DECR2, ARAF, MUS81, BCAS4, POLR2H, TSC22D1, MMS19, TROAP, MAST4, SOD1, P2RY2, TGIF1, PLOD2, ATAD3B, ENDOV, EEF1A2, F12, TRIM28, CSE1L, CAPRIN1, TMSB10, NR2F6, KIFC2, ZFP64, PYM1, TSC22D4, GABARAP, CDC42BPA, GGPS1, PTCH1, CCN3, UBTF, CDC42SE1, EPHA5, FOSL2, YAF2, RAB10, PROSER3, RPRD1B, ANKRD13C, BDH1, HMCES, MASTL, ULK3, ATXN1, SUMO2, MRPL15, NIBAN2, PLK4, DPH6, ADGRG1, TLE1, EDIL3, ABCA3, RNF44, PATZ1, TLE3, TMED1, HYAL2, TIAL1, BNIP2, RPS8, CNPY3, MAPK6, GDF15, TMEM135, TTC7A, TRIM8, NR2F2, PLEKHN1, NNMT, SAMD4A, ZBTB3, BBC3, CHD4, FKBP2, TSG101, UBE2Z, KMT5B, CAPN1, ZNF75A, ACTG1, ENY2, SPTBN1, HOOK3, B3GLCT, WDFY3, HACL1, MTCH1, DMXL1, MEX3D, CAPNS1, DAZAP1, RACK1, SRSF9, RUSC1, NEXN, PGPEP1, SLC22A4, ANXA5, ANKRD17, ELAC2, FHOD1, CDR2, ZNF579, PDCL3, GID8, ZNF518A, BICD1, ZBED5, PIGT, MAB21L1, CGAS, PAXX, TMEM64, DENND2A, MCC, KMT2D, ZNF217, TEP1, PYGO1, ZBTB11, RPL12, PRDM8, RNF168, TP53I13, PEX13, GTF3A, ZBTB2, MAZ, CRYM, NIPSNAP3A, PPM1A, EZH1, GLUL, PLCXD2, TTYH3, RETREG2, CALR, SHARPIN, AAAS, SFXN5, ASH2L, ATG3, MRPS16, MSL2, NDUFS5, TM9SF3, MRPL58, ARHGEF3, CRIM1, ZNF337, TFAP4, XPC, FOXC1, SMPD1, NINL, SP3, VGF, VEGFB, NFIA, DENND5B, RMP64, CTBP2, PYURF, CNN3, ZSWIM5, PRRT2, MIB1, FBXO2, ESR1, TET3, ZNF215, KDM6B, CDC42BPG, KLHL24, RPS17, COPG2, UBE2D4, MAP7D1, FOXP1, ATP8B3, ZHX3, NRG1, PAPSS2, GRHL2, SIPA1L1, CFAP418, NR1H2, ETV2, ZNF592, LDHA, INPPL1, SLC4A2, PPP3R1, AMPD2, EIF4EBP1, HRAS, ACADVL, LMBR1, SPTAN1, LHPP, HOXA9, RHOQ, GTF2I, TMEM107, ENAH, ZC3H11A, CLIP1, PRPF40B, CSRP1, SMTN, KLF10, NCF2, VEGFA, EDEM1, SPIN1, ZHX2, FLRT2, SEC63, AP1G2, WRNIP1, NR3C1, CAP2, NASP, SPAG7, MTPAP, TIPRL, MZT2B, ALDH16A1, THEM6, PRKRA, TGFB2, ACTN1, NBPF1, FAM89B, CDK5R1, SLC35B1, MIDEAS, ZBTB7A, ID3, RRM2, TMEM150A, DALRD3, POLD4, ROR2, TTC3, MRFAP1L2, LTBP3, RPS10-NUDT3, ZBTB43, ITPRIPL2, HEXIM1, AK4, SAT2, GNAI2, RFK, SPECC1L, CFAP410, STX4, SEMA3C, ELK3, MKRN3, RCBTB2, ZBTB1, NNT, ABCC10, GCFC2, FBXL3, SPTSSB, RNF115, SOX12, MTMR12, HDLBP, DRAP1, RAD23A, MIF4GD, FKBP4, FSCN1, CPSF4, SMARCB1, PAN2, CGN, IQGAP1, FAABTP, WSB1, CDAN1, EIF4A1, PJA2, MRPL43, ZNF335, JADE3, IKZF4, BLOC1S2, INO80B, NHEJ1, CDKN2C, EEF1A1, IDH1, SATB2, ZCCHC18, EFNA5, C1QTNF6, ZDHHC2, PKP4, SNX21, RUFY2, MARCKS, ZDHHC14, NUPR1, CENPH, OXR1, HPS6, PDLIM7, SLC43A3, CXXC5, METRNL, TFE3, CCBE1, HOXB2, ATP2A3, PTPN12, DDIT4, KAZALD1, DNMT1, LAMB3, EEIG1, S100A16, LRRC8D, SPRED2, MRPS28, TUBA1C, RALBP1, MKNK2, LIMD2, LOXL4, NKTR, TCF4, SARS1, SPCS3, PDCD6IP, PARP6, BEX3, FBXO8, TAF8, ATP6AP1, LMNB1, ARRDC1, CREBRF, FAM217B, ANP32E, ETAA1, NUFIP1, SEPHS2, DPY19L1, DDX31, TCEANC, EP300, SPRYD7, KANSL1, DNAJB1, SLC35H1, SCRIB, INHBA, PHKG2, FAAP20, CCDC50, SLC3A2, ZZZ3, FZD6, VPS37C, CPEB4, ZBTB35, CASD1, TFIP11, BLOC1S3, PDK1, AFF1, SH3BP5, SEMA4C, TNPO2, ESRP2, SPATA13, RIPK1, COX4I1, GRINA, KRT7, CXCL3, ELOVL1, SIN3A, PPP1CA, ATN1, CCDC102A, CKAP2L, TEDC1, NME4, PAGR1, RALGPS2, ARID3A, TCAF1, C10orf143, DHPS, ZBTB21, TRIP11, HNRNPUL1, TSPAN5, SIAH1, MIER1, UBE2E3, CCNB2, ZBTB5, UQCC1, TM4SF19, MCFD2, OPA3, ITGB8, INPP4B, CUX1, PSMC5, ISG20L2, PSMD3, RRBP1, KPNB1, CDC42EP1, ETV4, IRX3, MLST8, HIF1A, ZNF644, GMNN, RBM38, PCSK6, AIP, CCNL1, CHD9, LRRC14, ATF7, NUFIP2, C19orf53, PDCD1LG2, TTC39A, NEK8, TMEM231, COPS3, TCEAL8, STX3, DPP9, SLC25A46, MEIS2, NME3, S100A10, RNF19B, SLC25A45, PPFIA1, MCRIP2, NR2F1, RBX1, HSPA12A, AEN, HDAC2, ZNF511, TMEM200C, HIPK3, SACK1B, GLI2, E2F3, NAA35, CSKMT, LYRM2, LACTB, WEE1, HIVEP2, SPAG1, CAMK2N1, PHKA2, RMND5B, NRP1, CD63, PCOLCE, ARL2, CEP57, SMAP1, TACC3, S100A2, RABGEF1, POLR1H, RSRC1, MACF1, PIGU, MICAL2, PPP1R13L, SPATS2L, TMEM18, HNRNPH1, APH1A, FMC1, PDGFA, SET, SLC33A2, LRFN5, ACD, HMBS, EPS8L2, PTOV1, FAM110C, LPCAT4, SYT12, CPEB1, NUP160, DNAJC9, HNRNPA3, PAFAH1B2, PIK3IP1, SPINT1, NDUFS8, PNPLA6, CSNK1D, NFE2L1, ZIC2, HK2, ZCCHC8, RAB34, PHF8, RO60, SMG1, S100A6, GMEB2, GTF2A1, PRKG1, SERINC5, TYSND1, ZNF41, SH3RF2, CUEDC1, ARRDC3, RFX7, CENATAC, DUSP16, GFRA1, XKR5, SETD1B, MYO1C, KLC2, MEIG1, AP1M2, MED11, EFCC1, LOC730098, BRAF, UNG, SIM2, TMEM91, AP5B1, CYP1B1, ZNF48, ESYT2, ARL6IP6, SLC6A15, SSNA1, ATXN7, BBX, COL18A1, NUDT22, PARVA, NFKBIA, COMMD10, TMEM185B, OSBPL11, BTBD3, POLRMT, ARHGDIB, PHF21A, PDSS1, ACYP1, PUF60, DUSP15, PPP1R37, COX5A, DGKA, GADD45G, ZC3H18, PNRC1, ZBTB47, DSP, DYRK1A, DCPS, B4GALT4, COPS6, MTCL1, ZBTB10, FUCA2, LGALS8, OGDH, SLC2A12, SLC12A5, HTRA2, TINF2, PIDD1, ING1, ZFHX2, SCN1B, RUNX1, RECQL4, NAV1, ETV6, HMGB3, VPS4B, BCAT1, TJP2, OCIAD2, DYNC2I2, UGCG, HSCB, SLC61A1, HDAC7, KPTN, CXCL16, PHF2, CABLES1, PPP1R18, VPS54, SOX9, CHMP3, RPLP0, AFAP1, CDYL2, CACNG4, TSPAN31, HTATSF1, NOC2L, FMN1, TSTD1, HSPB1, GNB2, SIRT5, RTN4, CYP20A1, C8orf82, TMEM242, ZKSCAN2, ANTKMT, KIAA0232, RPL36AL, SACK1H, SUB1, SPATA6, TXNIP, NEK7, FANCC, EMP2, SLC39A6, HNRNPL, TRIOBP, TMEM181, USP36, PRR7, ZNF180, TFF1, DNAJC17, ACP7, ENTPD4, NINJ1, AKAP1, PACSIN3, DCAF6, SPINT2, ZFP69B, HERC3, HERC4, AXL, TRIB2, ARFGAP3, ASXL1, DLGAP4, SLC6A9, TENT4A, PFN2, TPM4, DDR1, CSNK1E, DPY19L3, NAP1L1, PAPOLA, AGA, MLPH, RPS6, HMGA2, TMEM237, ACVR1, CAMTA2, SLC39A1, MINDY2, DARS2, IRF2, LDLRAD4, MYC, ST3GAL4, RASA1, ADAMTS6, CDK16, PSMA5, CASKIN2, BACH1, TLK1, NIPAL1, VEZT, LTAP1, TMEM167B, RNPEPL1, GORASP1, HSP90AA1, MED15, BIRC6, VLDLR, ZC3H12A, FLNA, UBE2J2, ZNF367, LDB1, H2AZ1, SIGMAR1, SLC25A36, PRMT6, NPM1, OVCA2, SLC35C1, TMEM9B, LDOC1, CLCF1, NDUFS6, NUCKS1, ING3, NUP35, EPHA2, CYC1, WAPL, MRC2, SCAF8, ZNF787, CDKN1A, LARP4B, SNAPIN, SLC38A1, STK11IP, CLSTN3, ABHD5, TAGLN, SLC37A1, PPM1K, TRIM33, ZNF524, TUBB3, IGF1R, ZIM2, CEP135, RPL5, RELB, FZD7, GDI2, MAP3K8, GOLPH3, TASOR2, TBX3, IL11, C16orf46, TAF5, SEPSECS, BICD2, HMGB1, EEF1E1, RHPN1, TFEB, LRIG3, ZFAT, IRF2BP2, CENPN, RAB17, JDP2, RASSF7, STAM2, AGPAT5, HIVEP1, DLG5, TMEM254, IDI1, INTS2, MGA, OMA1, BCL11A, GLUD1, RPS21, S1PR5, WNT5A, MYB, POGK, CDC7, POLR1G, CCN2, FDXACB1, WIPI1, PLIN3, DHCR24, CCL2, NDUFA6, OCLN, NUBP1, NFKBID, TPRG1L, CDH2, LSM12, FOXA1, STAMBP, RASA3, SRCAP, CRKL, ACSL3, PLXNB1, UBIAD1, GPX1, UBE2R2, RNF217, RBMS3, PCNX4, TRAF3IP2, TM2D3, ADCY5, STUB1, DDX60L, SHMT2, N4BP2, PPIC, JADE1, DNAJB5, TMEM214, PRXL2C, DLX1, TFRC, SLC39A4, MCM7, GPX4, MVP, GSDME, DUSP14, MFSD8, LPP, MED13L, MAL2, BTBD9, FLII, SERTAD1, TNRC18, IGF2BP2, ALKBH7, BTG3, GNG12, PXDN, LRR1, TIMP1, FAM114A1, ZNF384, TRIM47, ELP6, CDC42, BRD2, KANK1, IMPACT, HAGH, AJUBA, ARHGEF25, TCP11L1, THSD4, TMEM53, ABI2, KEAP1, YBX3, DDX43, EIF4B, CLOCK, TFAP2A, FRAT2, ARHGEF40, APOLD1, JAG2, TRPS1, RIN1, PMEPA1, QKI, CDK10, ARL1, KCTD1, SPSB2, MTHFS, SLC52A2, E2F1, FKBP9, LCOR, MN1, IL4I1, ECPAS, CIZ1, PNKP, PTMS, COQ10B, NAALADL2, VEGFC, ZNF768, SGPP1, IL6ST, TMEM35B, ZFP36L2, RBMS1, PPP3CB, FBXO32, ARFGEF1, HS3ST5, SNRNP35, CCND1, KDM5B, MON1B, PBX3, RPL34, NUDT19, AKT3, PPP6R1, NXPE3, H2AC6, PSMD10, TSC22D2, ZNF837, TNFRSF12A, EIF4A2, SMAD7, PLAU, ERCC6, PTPN18, TAP1, ZBTB7B, LMO4, PVR, DDX23, SHC1, DCPH1, IL32, GTPBP2, GRID1, DZANK1, PPP1R11, RANGAP1, MED12L, ODF2L, FGF11, DOT1L, C9orf40, PDF, GPRC5A, FAT1, YBX1, MANEA, HMGA1, MAF, ITGB1BP1, NIN, BCL7A, ZNF783, ERMP1, LRFN4, CREM, CMPK1, OTUD4, FAM174C, PLEKHH3, CBX6, PPP3CA, ME3, EVA1C, AKT1S1, NAA15, PHLDB1, SERTAD3, CUL4B, ORAI3, WDR46, TMEM65, BANF1, EIF4G1, ADCY1, ZNF800, PCIF1, IFFO1, VDAC2, DNAH5, DNAJC13, P3H3, STX16, SEPTIN11, GDNF, IGFL4, ZMYND8, TBL3, PLP2, NPM3, POGZ, CRCP, COA7, EBAG9, GPX8, SPESP1, ABRACL, HMGXB4, FGF2, IRF2BPL, GALNT6, USO1, ATG16L2, ZIC1, SH3BGRL3, KCNC4, MAF1, RTL6, HOXA10, WDR82, NFIB, ZFP36, SLC19A1, KAT6B, EIF5, ZMIZ1, LAMA5, TAGLN2, PDE5A, SACK1E, GRB7, PCBD1, MYO1E, ADAM10, LOX, BCOR, TMEM59, CSNK1A1, SYMPK, ANKRD50, UPF3A, ARF5, PRR14, CISD2, RBM3, DDX39A, TAFA5, DNTTIP1, ARHGAP21, ANKLE2, SNRNP70, KIAA2013, PLK1, SGSM2, FANCF, CUTA, HSF1, DNAJB6, ERLIN2, USF3, MEPCE, ZC3H14, RDX, TMEM219, TATDN2, NOP56, DUSP4, AHNAK2, TEAD4, CNN2, RARG, ARMH3, TFAP2C, TBC1D12, UBXN8, STAG1, WIPF1, GORAB, NMD3, LYPLAL1, TNNT1, SLC7A6, TRAPPC13, NRCAM, RPL10, PPP1R9B, NR4A2, RHBDF1, CARD18, SF1, PAM, NAGPA, SDC2, BMAL2, RIPK2, DLG1, EIF1, MBTPS1, PCMTD1, JUP, GMEB1, SFPQ, ARMCX3, UBTD2, MPP7, GATA6, TSPAN15, PFN1, CCT2, HDGFL3, BMP4, PAN3, FTL, GINS3, AIDA, CHSY1, CDK2AP2, HOXC10, PKN2, FOXN2, RHOC, GABARAPL1, ACTL6A, NCOA3, ZNF516, NAV2, EXOC2, SLC1A4, H1-0, L1CAM, TGFB1, POGLUT3, COLGALT1, DDX54, KCTD15, BCAR1, PRDM10, SPACA6, PLCB4, AMMECR1L, C6orf47, PTPRK, HNRNPF, MTMR9, MSANTD3, ZNF514, RMI2, RNF213, ACAP3, FBXL8, RSPH3, ARHGEF1, ABHD12, ZNF790, CYB5D2, ASCL2, CKAP2, PI4KB, STARD7, MB21D2, ACP6, ELMO2, IFRD1, GPATCH3, MMP16, YARS2, HLA-B, KIF1C, HCFC1, H4C16, CHST10, RBM15B, BFSP1, FBXL14, GADD45B, TLCD1, RABAC1, MBOAT1, TRMO, AP1AR, SMC4, KIF23, PFKP, GMPPB, FJX1, SEH1L, PIK3R1, MIPEP, MIDN, RNF31, ABI3, HUS1, AMOTL2, PTBP3, SNX5, SH3TC2, MBD3, TRIO, GRN, JMJD8, SRSF8, NDST1, CBX2, NUCLEOLIN, WAC, FZD2, LGALS1, IQCJ-SCHIP1, MYO19, U2AF2, CLDN7, DDX3X, ZNF114, MTA2, CTBP1, KMT5C, STK10, SPHK1, TCEA1, LTBP4, SP1, BBIP1, PCDH7, ZNF672, YY1, ATG4B, MAP3K6, SLC25A38, COX6C, OARD1, CTDNEP1, RFXAP, ERGIC2, PRDM2, KLHL21, BRD4, USP5, PPFIBP1, PDP1, PCYOX1, YWHAQ, ZEB1, LZIC, PTK2, PCDH10, N4BP3, GJA1, MGST1, CSRNP1, AKAP8, SLC6A8, SYS1, FOXO4, P4HB, RSBN1L, BRMS1L, DHRS3, TUBA1B, TRMT10A, BTG2, SLIT2, PTPN2, ITGA3, PRDM11, GNAQ, FADD, SESN1, UGP2, SYNE1, PHF12, NRXN3, YWHAZ, FOSB, PCK2, ZNF34, ZNF608, RAF1, TCP1, FAM168B, MIEF2, PPP4C, CLCN6, ARF1, JUND, NFX1, UTRN, USP4, ZNF423, ADRA2C, TSHZ3, CTSO, MTCL2, CAMSAP2, ZBTB38, CBFB, CIC, TASOR, ARID1B, VAV2, TDG, PRKD2, RBM39, PLEC, EEF2, BCL2L2, RNF19A, RUNX2, TIGD2, REV3L, PLEKHA7, PFKL, MISP3, NCOA2, PBX2, TCAIM, RASEF, ARL6IP5, NKX3-1, APEX1, TCF7L2, PKMYT1, SOX6, KMT2E, CYB561, SMC1A, ST3GAL2, CCNH, CZIB, ANKRD13D, CETN3, VASP, DOLPP1, SKIL, LDLR, BIN1, YEATS2, SPPL3, TTC31, HOXB9, COQ10A, SPPL2A, SLC2A1, RPL28, THRAP3, PAX8, DCAF11, LGALSL, MANEAL, SLC25A1, SUN2, ANP32B, BHLHE40, LAD1, LENG8, CDC42EP4, PRDM1, OBSL1, SLC2A4RG, RPLP1, PITPNB, LMNA, SETD9, PRDM15, MRFAP1, HLA-A, RNF103, CKB, PIK3C2B, GNPDA1, ADI1, ZNF467, YWHAB, USPL1, MTFR1L, CYSTM1, ATL2, PEAK1, RNPS1, PHC1, ITPKC, NSUN3, ZNF33A, PTPRF, EEF1D, CALM1, PPP1R26, WBP1, RIC8A, GULP1, OTUD1, METTL9, PAK1, MAP3K1, SPOP, MYO18A, SCARB2, CHLSN, PCGF1, WBP1L, BAG6, AOPEP, CCDC9B, NRIP1, TRAM2, C2CD5, ZDHHC17, PAWR, KHK, ZNF432, LRP11, SCHIP1, UBXN1, RAB5A, HBP1, CEP170, AIMP1, SNX33, QSER1, TAF5L, ARSJ, ADCY9, RSRP1, ZNF398, PGBD2, FAM193B, NFE2L2, EPC1, REPIN1, NRSN2, LANCL2, EHMT2, VANGL2, CBLB, UBC, OTUB1, PHF19, SDC1, GNA14, ZNF22, FAM13B, MED22, CDC37, WDR7, KLHL5, ABHD4, BEX4, RAC3, B4GALT2, CLIC1, ELOC, ARHGDIA, ZC3H7A, MAB21L2, MEIS1, SCCPDH, CERS6, MYO1B, USP9X, HHAT, FOSL1, CNOT2, TPBG, DDAH1, MAN1B1, TUFM, NAB1, SMIM13, HOXB6, ILRUN, ATXN7L3, PAIP1, MBNL1, PCID2, AFF4, RHOBTB2, SLC25A24, IGFBP4, ARHGEF2, TRAF4, IRF1, FADS1, ERBIN, MGAT1, METRN, CCT6A, H2AC11, CD2BP2, NREP, JADE2, DCUN1D4, HNRNPU, SRSF6, OAZ1, PSMD12, ZFX, AASDH, KIAA1614, RAD50, USF2, ADORA2B, PRR5, SLITRK5, SGMS2, KLF12, DDX17, CHRAC1, HOOK2, NFIC, ADCK1, ELK4, MRPL12, HLA-C, MEX3C, ATXN3, ZNF219, PHYH, CEP97, MATCAP2, TNPO3, IBA57, BCL7B, LRP8, EIF4E2, TSPYL5, AGPS, TMEM200B, PTEN, ZNF496, CORO1B, PUM2, PPP2R5A, ZSWIM4, VWCE, GATD1, RAB11FIP2, CDC16, AEBP2, RPL36, IGFBP7, AMN1, SPACA9, DIMT1, UHRF1, ELF2, ALDH1A2, YLPM1, SHC3, REEP3, MFGE8, LIG1, TEAD3, TXNDC15, LAYN, ARNT2, ARL8A, CHD7, PPP1R16A, LCA5, ZNF532, ST3GAL3, LNX2, RNF6, CSNK1G2, LARP1, GABBR1, HDHD2, ADAM17, PHF13, GABPB1, RARA, CEP170B, HDAC9, CFL1, KDM2B, ACTB, RNH1, SMC2, BAG2, HMG20B, JAG1, PYROXD1, ARL6IP4, ATG5, C21orf58, XBP1, PSMD2, SCRN1, FAM111A, PTMA, CLASP1
